Paper: PMC6764590 (part 2 of 3)
Source: Rummagene, which extracts columns of genes from supplementary tables. Genes are given as human symbols even where the study used another organism, and not in the table's order.

Column: NIHMS1536930-supplement-3.xlsx-Table_S3-Unnamed_3
Caption: leukocyte gene expression profiles obtained from 226 male toddlers (119 ASD and 107 TD, **Table S1**)
Genes (1590): ANXA11, AUTS2, SPATA2, SLC27A1, SLC71A1, GRIN2A, RTL8C, PHF3, SLC25A14, P4HB, ZBTB20, NBPF14, APC, ZNF792, RNF41, HTR3A, R3HDM4, UPF2, GSDMA, EIF3D, SNX17, RAB37, PHKG2, UBA52, ALYREF, CACNA1I, POU3F2, TM2D2, MED25, ARHGEF35, ARID1B, PFN2, PPP1R3F, FBXO11, FERMT3, NUAK2, SCNN1B, CFAP410, OSBPL2, ELOVL1, CYP2C8, ATP1A1, DYM, MBD1, UPF3B, CHD8, MFNG, BCL2, NTRK1, IGF2BP3, AMY1B, SMIM14, FAM177A1, EXD2, CTNNB1, ASMTL, PPP2R5D, SLC44A2, MCPH1, ATP10A, PDE4B, RANGRF, SLC9A9, GCC1, RUNDC1, DISC1, ING1, RDH11, PIK3R2, ZNF292, GRPR, AK3, TRIM37, ZFHX3, RFK, SLC25A12, XRN2, TOP1MT, CUX1, CABIN1, PDE5A, GPX4, LRBA, TAF1L, CUBN, SPRED1, CCDC86, CLSTN3, PLAAT3, DNAL4, NRXN3, DPP6, PHF21A, MTF1, GPX1, ZNF260, ATP6V0C, GRIN1, ARNT2, DDIT4, UBE3B, FCER1A, BLTP2, TCFL5, CYP27C1, AKAP9, RPS6KA2, AXL, KCTD13, UBE2D1, SMURF1, WAC, STAT4, BIRC3, QRICH1, SEMA5A, PSMD10, ARHGAP9, CCDC88C, ZFP14, PRKDC, EPN1, NAV2, DPP10, POGZ, MTFR1L, UBA6, SELPLG, MIB1, MRPL22, SLX4IP, FAM234A, ZNF20, CSNK1A1, ZNF799, PAFAH1B1, PGLYRP2, PLN, MAGED1, PLEKHO2, DESI2, DFFA, NCOR2, ACO1, AVPI1, POFUT2, SH3BGRL3, TANGO2, EIF3K, THAP6, CITED4, GPR68, SLC39A4, NSMCE3, PIK3R1, CHMP6, AGO2, PHF2, ST3GAL3, ANO9, NOXA1, POLR3B, ZNF18, MBOAT7, CXCR3, DAB2, RAI1, SLC33A2, ZMYND11, DYNC2H1, FHIT, ARHGAP32, P2RX5, KCNQ2, CDK19, USP6NL, OPRM1, ABHD14A, CTAGE6, CASP8AP2, JARID2, MTCH1, ARAP3, ARHGAP21, EFCAB5, SLC25A39, TSN, ITGB7, ARHGAP33, SP2, SIRPB2, RIC8B, PGP, TAF10, DNAAF9, MEF2A, PEX19, P4HA2, WWOX, SETD5, MORC3, IL1R2, XRCC4, EPOR, ARHGAP25, UBL7, SIRT2, ZNF614, PEMT, TMCC3, GSK3B, APBA2, CHP1, NSD2, EP300, PRKCZ, NDUFB3, ATRIP, SEMA4F, ZBTB3, YPEL3, G6PD, STK40, CHRNA7, SKI, CYREN, ANTKMT, ADK, DLX2, MKLN1, TMEM41A, RHOF, SRSF11, RASSF2, COP1, TDO2, GATM, ZFYVE19, MRPL44, OSER1, CTCF, CYB5R1, CMPK2, MYO1E, KMT5B, STK39, DAPK1, RCBTB1, YJU2B, MEAF6, CX3CR1, PLPPR2, SEMA4D, SLC48A1, FCGR1A, COQ8A, SLC9A6, RAD21L1, SORBS1, KCTD21, SMARCA2, CSNK1G2, DIP2A, ZNF143, VLDLR, DYRK1A, SSX2IP, TLCD3A, BRICD5, EMSY, SPATA13, FCHO1, BPIFA2, AFF1, ELP4, PARD3B, PRICKLE2, RORA, BRWD1, ATRNL1, APPL2, DDX53, INKA2, PNPLA6, TBC1D23, PCDH10, DLL1, NINL, MSL2, SNRPN, ALCAM, GRIP1, SGSM3, FBRSL1, MIDN, FAM91A1, GIGYF1, FGFBP3, LZTS2, MNT, HYDIN, CCDC171, CSTF2T, LPAR2, MAL, TSPAN17, PLCB1, BTRC, CCDC82, TNIP2, CCNI, SH3GLB2, CCAR1, ZBTB16, ZNF274, AP5S1, DENR, SLC15A2, RPS14, NBN, SLC45A4, MS4A1, AMY1A, TRIOBP, JMJD1C, TBX1, E2F5, IL17RA, KHDRBS2, SNAI3, SLC61A1, SELENOO, ATP10D, ITGA4, GIGYF2, PRNP, AP3S1, IQCB1, PRAM1, CACYBP, KHNYN, TMPO, KDM4B, TMX4, RHNO1, FZD7, UBXN1, SYN1, EHMT1, NLRC5, GSTM1, ZNF8, CADM1, SMARCE1, NR3C2, SMAP2, TMEM191B, BTG1, CIC, CUL1, MOB2, NRG4, ZFYVE21, TOR1AIP2, INPP1, MDN1, ZBTB4, SDAD1, PHIP, ACADS, MYBL1, THSD7A, ASB16, EPHA6, DAPK2, STK4, RAB11FIP1, INSC, EPN2, SAR1B, CPNE1, MEF2C, KLHL17, DNTTIP2, HDC, TCEAL3, SH3BGRL2, TPRG1L, SETDB2, CHPF2, SH3BP5L, GSTM3, FCRL6, PNPLA7, ARSG, CRHR2, SHANK3, HAUS1, HECTD4, CDC50B, HEPACAM, APEH, CRACDL, GBA2, TMEM39B, SYT17, RAF1, RBSN, SIN3A, SUCLG2, SETD1B, MBD3, TSHZ3, PIP5K1C, TERF2IP, MSH3, FBXO33, ZNF638, KMT2C, UBN2, PDK1, RANBP9, HECTD1, TAF1, COL25A1, ENO2, NUP133, TMLHE, HSPE1, CIB2, SPP2, NSD3, ACAD11, RHOG, CES2, PLCD1, MTR, CNR1, MBD5, SIK3, ENTR1, FOXN3, LRRFIP1, NME2, FEZ2, GIMAP8, VASH1, RXRA, ACOX2, CAPRIN1, ABHD6, RGL2, CEP131, PTGS2, CD3E, STX7, PFKL, IL1RAPL1, AMOTL1, HEXIM2, GAD1, ATP6V0A2, CLIP2, ZNF35, ARRDC2, PIGT, MAP2, ELP2, FABP5, DOCK8, HNRNPCL3, ZNF329, NUDT2, LAMA1, KIAA1586, DCTN1, PCOLCE, HNRNPH2, MSN, PTOV1, UFM1, CNST, RPL10A, LDHA, NEFL, ARF6, TGFBI, MGAT1, CHORDC1, AFF4, NRXN1, WAS, C11orf24, SMPD1, KBTBD2, BRK1, GUCY1A2, IST1, NDST1, KIFC2, KLHDC3, APBB1, CBX7, CUL3, NME6, GTF3C6, ALDH5A1, SHC1, LIMD2, ZBED11, ASH1L, SPTBN1, SLC7A3, SUMO1, ABCG1, CBX2, GAS2, C3orf38, VEZF1, SMARCC2, CERS2, MOV10, SLC22A15, DDX3Y, GABRA5, DPEP2, ZNF444, NRXN2, NAA80, RHPN2, DIXDC1, TMEM8B, TCF4, MAP1S, CREM, P4HTM, TBC1D10B, SWI5, REX1BD, AP2S1, LGALS3BP, LAMP1, ATP1B1, DDX28, PHF20, DEDD, IL1RAPL2, NUDT6, ZC3H11A, PLCB2, ALOX5AP, TSLIG1, MTHFR, NCR3, PPP6C, SESN1, UXT, TKT, PTPN11, PINK1, DBX2, PLXNA4, SLC36A4, CTNS, MAP3K5, CUEDC1, KMT2E, RNF227, SCFD2, DCTN5, ENG, PAQR7, IL6, YAF2, MKRN1, RANBP3, UBTD1, ITPK1, DYDC2, IFI30, HNRNPD, DSCAM, MAPK8IP2, ATRX, CCDC91, SVIL, G2E3, DDHD1, PBX1, CALM1, TNFRSF8, MLF2, AKR1C3, RUVBL1, NUDT22, ZNF148, LEP, TMUB1, VPS28, CACNA1H, SLC29A3, NSG1, ULK1, ANTXR2, STAT1, HCLS1, DUT, ST3GAL6, DNMT3A, SAFB2, NFIB, RNF213, LRRC26, SLC9A4, NCKAP5L, WDR45, GADD45B, KLHL21, BSDC1, DIP2C, UBE4B, MYO9B, ZNF845, CD300LB, TBC1D5, EVA1C, LIG3, SCNN1D, SLC10A3, POLR1E, IL17A, NAA15, UBA3, ACADVL, EPC2, NR4A2, CNNM3, FOXP1, MORF4L2, ZER1, CHD2, DNAJB2, SAP30L, UBR7, RIMS3, GATAD2B, POTEM, ANGEL2, DAPP1, ANAPC13, PTBP3, TPM3, PPP1R15B, DPP3, FCGR2A, BAZ2B, BTBD9, ZNF687, GBP3, NEDD9, WNT9A, TBL1XR1, MEIOC, LFNG, BRCA1, SSB, ZSWIM8, SNRK, PEDS1-UBE2V1, PARP16, RPL8, PVALB, MSR1, DCUN1D1, PYHIN1, SPAST, CHFR, HIKESHI, APH1A, NFIA, HLA-A, RC3H2, OLA1, NRGN, ANGPT1, ZNF598, RAB11FIP4, BTN1A1, NCKAP5, FBH1, FPGS, DNAJC19, MAPKAPK2, CRY2, MPHOSPH8, MYO1F, CHST5, C9orf85, DEF8, SEZ6L2, SLC25A6, UQCR11, EXT1, CACNA2D2, RNPEPL1, SATB2, TNFRSF21, PSME3, SETBP1, GPR137, ADCY7, ZNF699, DST, VHL, EXOC3, VWF, CDC42BPB, IFI16, GLO1, PCCA, TRAPPC14, SORBS3, PRKCSH, DLGAP4, NUDT16L1, SLC6A1, VKORC1, NMT1, MAP1LC3B, ARHGAP24, PACS1, ZNF627, RPEL1, CHD7, ZNF766, LACTB, C2orf42, MRPS28, ZFP91, CHCHD3, USP15, EPHB2, ACSF2, FHL3, PRKCB, KCNMB2, GRAMD2A, ASB13, TMEM203, ACHE, PINX1, MET, ZNF580, FRK, CREBBP, ITGA5, RBFOX1, CBR3, DESI1, ZBTB48, DVL1, MAD1L1, AHDC1, RNF114, TSPOAP1, CC2D1A, CDAN1, TRAPPC2, CD1E, RAB28, ZNF544, ESR2, PITPNC1, VAMP2, STRN3, PSMB9, PLCXD1, STYK1, GNA14, SGTA, DRG2, EML1, GLRX3, NOTCH1, CTNNBIP1, PRDX6, ARMC7, NUAK1, ANKRD28, ERMN, TSC2, SUPV3L1, ZSCAN16, ECE1, TNFAIP3, RO60, WASHC4, CACNA1D, ADCY5, HABP4, OCRL, MRTFB, PHF7, RHBDD2, GRM7, GGNBP2, CLN8, NEO1, ZNF282, MTHFD1L, INTS1, NAGLU, RB1, UNC80, CDKN2B, RPS6KA1, DYRK2, SLC33A1, CCPG1, CHKB, RABGAP1, RPE, MEMO1, UBL4A, NFYC, MOB3A, ZC3H4, TNFSF12, ZSWIM5, PLEKHB1, ACTN4, AHI1, LEO1, CHD1, SYMPK, TAF4, MTUS1, TEPSIN, ADORA2A, ASS1, ETFB, SLC24A3, GOLM2, IFI27, ZFYVE27, TAB1, CDC23, HIVEP3, SKIL, BCL2A1, UBXN11, BOD1, MBD4, DTX3L, LRFN2, SYNE4, PREX1, SH2B1, MITD1, PARL, IFT25, IFT88, SLC25A11, CCND3, JUP, PFKFB2, R3HDM2, SH3KBP1, H3-3B, CLDN9, ABCC3, RPL4, FAXDC2, KCNG1, EXOSC3, GDE1, HOMER3, AVP, CRISP2, ZNF579, RADX, CNTN5, EFR3A, NDRG2, MEGF6, NDUFA5, CCIN, SLC35C1, TUBGCP4, CCT4, ACD, CTDSP1, SGK1, WNK3, ZFAND2B, INPP5A, SCN1A, MAP1LC3A, RPS6KA3, TM9SF3, PTDSS2, ARHGAP30, FBXL15, DVL3, POLK, ASB17, CTPS2, PPP4R2, ALG6, TOP1, GNB1L, CACNB2, TAF9, IFNG, ARMH3, DIAPH3, MMGT1, MAN2A2, NSD1, SLC16A7, SYNE1, BAIAP2, RHOBTB2, PARP8, ZNF7, TRAPPC9, DHPS, EIF4E, VMA12, CLASP2, PRKN, SNX14, UBL3, CABP5, CARD14, ASB4, PRIM2, ATP6V0A1, PPIB, PGGT1B, NICOL1, KDM5B, PLSCR1, TXNRD2, PRPF40A, SGSH, HOXA1, POTEH, KLHDC10, GAB3, SMARCD2, BIRC6, PPP2R2D, FOXG1, UBE2H, GRM4, RERE, NOL6, ISG20L2, SETD3, BRMS1, MCTS1, TCIRG1, GABARAPL1, ABHD14B, CSMD2, RHBDF2, PAPSS2, EGLN2, PSMA3, RPGRIP1, LRFN5, MIGA2, CCDC97, ETV2, PECR, PHRF1, POLDIP3, GOLGA5, UBE3C, EIF4B, SAP130, SYS1, POTEE, KDM5C, UQCR10, ZNF490, PTPRA, CMTM4, MAPK3, RBM26, NIPBL, DYDC1, TIMM10, KCNMA1, ROBO1, RAB7A, RRAGD, ZNF559, LDB1, IQSEC2, PRMT2IP, PRKAR1B, STXBP5, ESR1, CBX4, MED13, PITPNM1, GNL3L, CNN3, MAP7D1, ZCCHC17, ZCCHC10, PRP4K, RNF38, TMEM141, STRIP1, NOP53, LAMB1, PDE12, FBRS, NLGN4X, AKT1, PTTG1IP, MED13L, DYNLT2, MRPL42, OPHN1, FOXP2, WHR1, PIK3CG, SEC14L1, CATSPER1, ZFYVE26, NCOR1, TBL1X, SIGIRR, RFX1, KMT2B, ETF1, HERC2, SFSWAP, BMX, ARHGAP5, TTN, HCFC1R1, WBP2, KLC1, KRR1, FAM110A, PSMD12, PLEKHO1, PRICKLE1, IL13RA1, IQGAP2, EEF1B2, PILRB, TLE3, WDR82, ERBIN, COCH, KDM3A, VPS13B, JADE2, CRYZL1, PDCD1, BCAP31, CAMK4, ZBTB9, DMXL2, ANXA1, PCCB, ASB6, EIF4EBP3, DGKG, DIAPH1, MTHFS, NSFL1C, RAB5B, EGR2, RMP64, ZNF727, HLA-B, TRPM3, FBXW11, SLC12A5, RIF1, IRF3, YWHAE, SLC16A3, SURF1, MTHFD2, SYN3, PRPF39, SETDB1, COL9A2, PTPN13, MACROD2, COPS2, AIRIM, IRF2BPL, RAB2A, LMF2, SF3B6, PTBP2, ZFAND5, FEZ1, COMMD7, OSBPL8, ABHD13, TSC1, HOXB1, CNTNAP2, BRAF, DNAJC30, PSD3, SYTL3, CAMK2N1, ZNF491, PFDN5, KAT6A, GTSF1, RPS6KA4, XKR8, TMEM185A, ABTB1, TCF7L2, DRC2, ORMDL2, PRR7, ATOSB, DNM3, CACNA1E, BABAM2, ATG101, ASAH2, GCH1, ZBTB43, DHCR7, LTAP1, PAK2, DCXR, DPEP3, PPM1H, BST2, B3GNT2, SPINK5, RIPOR3, AAR2, SF3A2, ATP5F1C, TADA2A, MTOR, HAPLN3, CPD, EXTL3, BCKDK, DMWD, MCM4, KIAA0232, VPS37B, ZIK1, TGM3, NLRP12, GTF2I, STRN4, FAM169A, MAP2K4, TGM1, HNRNPA3, XKR6, RFNG, WDR33, EIF4EBP2, PIK3CD, GFI1B, VCP, SLC45A3, DIPK2A, BTAF1, RBMS3, MECP2, ATG12, GSAP, CADPS2, AGAP1, RNFT1, EP400, TMC6, SLC22A9, WNT7B, IRAK1, DUSP15, VDAC2, LMX1B, PTP4A2, RANBP2, PPFIA1, CEP41, UQCRB, BCAS2, TCF20, RALGAPB, RAVER1, MAPK1, VENTX, BCL9, CERK, FBP1, LRFN3, KBTBD11, PCBP2, EIF2AK2, NUDT4, RNF166, MSH4, TOMM7, SNRNP70, ADSL, TRIM22, JMJD4, XPO1, SETD2, ZNF679, PHOSPHO1, YES1, OXTR, FANCL, ZNF581, SLC25A24, USP7, GRIK5, SDHAF1, CARD16, MRPL17, C14orf132, ZYG11B, CLPTM1, PLA2G15, IMMP2L, RAB40C, INTS11, SQSTM1, KCTD2, BANP, CYBRD1, CACNA1C, KMT2A, SETD1A, PGK1, SRPK2, RCE1, ZNF337, CDC73, ZCCHC24, MLEC, PER2, RCOR3, VCPIP1, NEXMIF, UBR5, STARD9, PARP11, CUL7, CCR6, CASC3, RPL37A, UBE3A, GDI1, LARP4B, COLQ, TRIP12, ARHGDIA, LRRC1, GPSM3, YTHDC1, RNF135, BCL11A, ANKRD11, PLEKHG3, WIPI2, CHD3, GALNT7, ZWILCH, IMPA2, HRAS, REXO1, DAP, EIF3L, SAMD1, PNPLA2, HECW2, DGKD, NDE1, SLC30A3, UBAP2L, PLVAP, INTS15, CCDC87, ATG14, RPAP1, DORIP1, CTDSPL, ZNF136, HMGN1, PANX2, GABRB3, BAG5, ST7, PTPRR, CAPN12, NCLN, PNKP, GGA3, C19orf25, SRRM2, PSMB4, LAT2, MTMR12, PTEN, HIGD1A, ICA1, GDI2, PEX14, TUBGCP3, ZNF713, FOXI3, AP2M1, DPP4, SBF1, CGAS, EPHB6, EIF3G, RHOT2, CAMTA1, SWSAP1, KCNJ10, HGF, SLC7A8, ARID5B, RIPPLY1, TRIM39, NELFB, PDF, CYB561D1, TP53INP2, MIB2, WDR73, HTR7, SELENOM, NFIX, AGO1, ZNF32, HOXC6, ZNF446, MAGEL2, BORCS6, GNB1, LYPD4, RNF26, PGLS, THOC2, MGRN1, GRIK2, PPP2R1B, IFNGR1, JUND, RPAP3, ATG7, CD44, CIPC, ZNF526, RARA, TNRC6B, RHOQ, ADRB2, SND1, TYW5, NDUFA12, CSDE1, DDX11, ETNK1, INTS6, PKN2, SOX5, GAP43, AHCTF1, OR52M1, AMT, FXR2, PLD3, DELE1, ATG2A, DIS3L2, MAST3, GOPC, DRD3, NRCAM, STAM, PAH, BLNK, HDAC3, C12orf57, CYB561D2, CNTNAP5, PHB1, MAPK8IP3, MTX2, PPP3CB, OR4M1, ZC3H15, RAB11FIP5, TSHZ2, ADSS2, COQ8B, CNOT3, OXT, KHDRBS3, KDM1B, ZNF524, RAC1, SNX20, NOS2, AP5M1, RAD9A, ZNF212, ABHD4, GNAI2, ACER2, CIBAR2, ADCY9, PCDH9, XAB2, PSMC4, ACACB, NACC1, ZNF562, SPAG9, CNIH4, VPS41, GNPTAB, UTP6, HDAC4, LTN1, CTDNEP1, SLC38A10, C1D, DCUN1D5, LMAN2L, ADNP, P2RX4, RASSF5, NRAS, MAPRE3, PPID, CLTCL1, PID1, MGAT4A, MS4A2, NBEA, ILF2, ZC3H14, ZNF211, NFIC, GRK2, TALDO1, ARMC2, ARHGEF2, REPIN1, DLST, STK10, RAB39B, TMEM165, USP45, RTL10, TSPAN7, FNBP1, ERBB2, TANC2, TCF3, FCGRT, PLCL2, PPP1R1B, CSTF1, UBAC1, RB1CC1, PRDM4, HGD, CAPN8, KIF21A, PIN1, FAM168B, DPYD, SCP2, KAT8, PLBD2, CACNA2D3, ATP1A3, GMEB2, EPSTI1, TMEM184B, TOMM5, TERF2, BNIP1, NRG1, COPZ2, DLX1, CEPT1, SEMA6A, WDFY3, ZNF224, MED12, TTC3, DMD, ABAT, PCDH15, IFT20, AMMECR1L, CSNK1D, TSC22D3, EPHA10, GRID2, COG2, DCUN1D4, TMEM222, SDC2, KAT2B, WRAP73, TSPAN4, KDM6B, STXBP1, IBA57, ZFPM1, KLC2, ARHGAP15, REEP3, POLRMT, NF1, ILF3, PTK7, L1CAM, BRD3, PPP2R5A, KAT7, DOT1L, ITGB3, SLC30A5, LMTK3, AR, IFI44L, U2AF1L4, FAM3A, TSEN54, MYOM1, PI4KB, PTGDS, YY1, CAVIN3, ASTN2, SSU72, PDZD4, APOBEC3G, TBC1D13, ICAM3, AXIN1, KPNA2, KXD1, LRP3, UBC, TSNAX, HTR2A, DDX3X, ASF1B, CALHM6, LAPTM5, HIPK2, DEAF1, F13A1, TRIO, SPARCL1, JAKMIP1, RFLNB, LZTR1, NDRG3, YTHDF1, NINJ1, HCN1, TOMM20, OXER1, ITIH5

Column: NIHMS1536930-supplement-3.xlsx-Table_S3-Unnamed_14
Caption: leukocyte gene expression profiles obtained from 226 male toddlers (119 ASD and 107 TD, **Table S1**)
Genes (911): ARPC2, MORC3, ST3GAL3, RNF114, STK40, CARD16, STAT4, GPX4, ARMH3, ABHD6, POTEM, NME6, IFI16, SNRNP70, RAB11FIP5, PPP4R2, RPL37A, NLRP12, PNPLA6, ISG20L2, RO60, ZNF562, CITED4, ZBTB43, PRIM2, FAM3A, TMEM8B, LMTK3, AP3S1, CALHM6, EPHA10, MAN2A2, HCFC1R1, TXNRD2, PAPSS2, KCNMB2, COPS2, RIF1, CDKN2B, ZCCHC10, PTPRR, MORF4L2, NUDT16L1, CERS2, COQ8A, ANTXR2, NDRG3, AMY1A, PRNP, ZNF329, P2RX5, BRMS1, ZBTB3, ITGA5, PEX14, NUDT2, ERBIN, ZBTB48, IRAK1, ACD, COLQ, AHCTF1, SNX20, SH3GLB2, FCGR1A, BLNK, JUND, MRPS28, DFFA, CEPT1, SLC15A2, TUBGCP3, TP53INP2, CIC, UBE4B, ZNF444, DDX28, NDUFB3, NDE1, GSTM1, CATSPER1, LFNG, FEZ2, RHOG, TLE3, PSME3, CABIN1, SAMD1, CABP5, LRRC26, ANGEL2, ING1, EIF4EBP3, COG2, ZNF20, RBM26, ZNF792, NRCAM, GGA3, SMAP2, LAPTM5, ZNF579, RASSF2, TCFL5, ZNF446, MAST3, MGAT4A, PLEKHO2, ZCCHC24, SKIL, MRPL17, KAT7, RNF227, ORMDL2, GMEB2, ZNF544, MECP2, SLC48A1, MTHFD1L, ZNF282, KCTD13, BOD1, SWI5, SH2B1, PPID, ZNF845, HGD, UBXN1, SAP30L, MS4A1, ABTB1, DYM, THAP6, NINJ1, ZNF260, RANBP9, AK3, TSLIG1, NCOR2, DPEP3, ACO1, C3orf38, LAMP1, SGTA, HIPK2, BORCS6, CAMK2N1, CGAS, MEGF6, SAFB2, YY1, FAM177A1, SORBS3, PRP4K, CACYBP, CCND3, TRAPPC14, ALYREF, PARP11, CMTM4, P4HB, PLD3, NBN, PRKCZ, MEAF6, GCC1, HIGD1A, EXD2, BSDC1, MITD1, PFKL, TMC6, CREM, RBSN, MOB2, APEH, GATAD2B, ZNF18, IRF3, SH3BP5L, BABAM2, TADA2A, DHPS, SYNE4, CTNS, EIF3D, UBC, PKN2, GSK3B, ZNF337, DMWD, LAT2, DCXR, ARF6, ATG2A, VEZF1, ATG12, HIKESHI, KAT8, SELENOM, HAUS1, CD3E, AP5S1, FXR2, GDI2, ZNF580, BTG1, XRCC4, SFSWAP, AP2M1, SYS1, SH3BGRL2, C19orf25, FBRSL1, RPS6KA1, UBXN11, ASF1B, PHF20, HSPE1, STRN3, PPIB, KMT2B, MAP2K4, SESN1, TERF2IP, NSG1, CDK19, U2AF1L4, BCL2A1, DNAJC30, SPRED1, NUDT22, ZC3H15, RAB11FIP4, AAR2, FZD7, VKORC1, ZNF699, GPR137, MCTS1, UQCR11, RAB40C, ANAPC13, UBA3, BRK1, TBC1D10B, MAPKAPK2, OR4M1, RHBDD2, NBPF14, ARMC7, PEMT, PINK1, RPGRIP1, KBTBD2, AMY1B, DESI1, AGO1, RAB11FIP1, PEX19, CLN8, ATG101, PID1, ITPK1, MAP1LC3A, ZNF526, STK10, SURF1, UQCR10, EPN1, FCHO1, RRAGD, RPL4, SLC10A3, C9orf85, RIDA, NDUFA12, NFIC, PAQR7, PCBP2, RTL10, ZFYVE19, PARP16, LRFN3, RHOBTB2, FAM234A, PPFIA1, MMGT1, ABHD14A, ZNF627, ARHGDIA, ZFPM1, ZNF7, PHF2, GDI1, ZNF687, WIPI2, LTAP1, DRG2, EEF1B2, UXT, KDM1B, KIFC2, PSMA3, DLST, COQ8B, SLC45A4, MTHFD2, DRC2, DDIT4, OXER1, ZNF491, EGLN2, DCUN1D4, SP2, SAR1B, NAALADL1, MTFR1L, DAPK2, ZYG11B, PRR7, CIPC, GSTM3, CERK, ZCCHC17, RHPN2, DTX3L, CYP2C8, CYREN, PGGT1B, DIS3L2, RASSF5, VPS41, YES1, TOMM7, ZBTB4, G6PD, FHL3, ACACB, FCGR2A, EIF3K, VENTX, SYTL3, RDH11, RNF26, NDRG2, RPL8, PHOSPHO1, NAGLU, BCAP31, VPS26C, SEC63, SETD3, UFM1, COCH, PAK2, KLHL17, DNAJB2, GPSM3, ZBTB42, TMEM141, C2orf42, PITPNC1, NME2, GBP3, CCDC97, EIF3L, IFT20, ANKRD28, IFI27, SNX17, CBX2, PDE12, FAM110A, ACTN4, PSMB4, CBX7, RPEL1, TMX4, GTSF1, INPP5A, KLHDC3, TCEAL3, ZNF143, SLC9A4, WDR82, ZIK1, DDX3Y, ILF3, RIC8B, RPS6KA4, AKT1, ATOSB, WRAP73, SIGIRR, SETD1A, ZNF766, ATP6V0C, KDM6B, PRMT2IP, ZBTB16, PARL, ELOVL1, PLSCR1, PRKCSH, FAXDC2, TOMM5, COMMD7, GABARAPL1, MYOM1, KLHL21, PNPLA2, SGSH, GNPTAB, PPP1R3F, HNRNPCL3, SLC39A4, ZBTB9, SEMA4F, BCL9, H3-3B, TALDO1, MLF2, CLASP2, PDK1, P4HTM, VAMP2, SIRT2, DNTTIP2, CYBRD1, TBL1X, SUPV3L1, MBD3, MGRN1, WDR45, LZTR1, CALM1, ULK1, ATRIP, OLA1, RAF1, IQCB1, CRY2, TMPO, SCNN1B, GSAP, TCIRG1, PLBD2, VWF, NDST1, PILRB, TEPSIN, HEXIM2, RFNG, CSTF1, SLC71A1, COQ7, SLC36A4, IL13RA1, TMUB1, YTHDF1, PLA2G15, SF3B6, SUMO1, FOXI3, PHKG2, CTNNBIP1, ANXA11, FERMT3, CTPS2, RNF41, ZNF524, SELPLG, RHOF, TAF10, PDE5A, RANBP3, CCNI, GBA2, SLC24A3, ZFP14, SEC14L1, PTP4A2, RCOR3, REX1BD, RFLNB, G2E3, PEDS1-UBE2V1, STX7, YJU2B, NICOL1, NSFL1C, RFX1, NAA80, MYBL1, PGP, SWSAP1, SAP130, NCLN, ARHGEF2, PIGT, HNRNPA3, ICAM3, CHD3, ITIH5, SMPD1, BANP, BCAS2, ATP5F1C, TMEM184B, ZNF148, TRIM22, MAP1LC3B, SSX2IP, LACTB, FBRS, C2CD4D, B3GNT2, MOB3A, KCTD2, PSMB9, UBL4A, AP2S1, DEDD, SHC1, POLR1E, PFN2, ZER1, UQCRB, PTTG1IP, CTAGE6, TANGO2, CNST, ZSWIM8, RUVBL1, GAB3, NUAK2, OSBPL2, XRN2, IQGAP2, SMARCD2, POLR3B, VPS28, LIMD2, ABCC3, PIK3R1, BRICD5, C14orf132, RABGAP1, SLC29A3, PTGDS, FBP1, EVA1C, CPNE1, ASB6, LGALS3BP, KCTD21, KMT5B, CAVIN3, PPM1H, SLC27A1, PGLS, MYO9B, ZFP91, RAB5B, SELENOO, LPAR2, RNFT1, KCNG1, ABHD4, ENO2, UBA52, XAB2, ZNF799, ZNF727, NCR3, SH3BGRL3, TSEN54, POTEE, GRK2, UBAC1, ITGA4, EXOC3, NRAS, ZNF679, ACADS, HDC, GFI1B, EXTL3, PPP1R15B, DPEP2, CRISP2, AIRIM, AVPI1, TRAPPC9, APPL2, DLGAP4, CNNM3, MKRN1, ZFYVE27, MYO1F, CCR6, PLCL2, MEIOC, CCDC82, MSH3, TMEM203, POFUT2, ABCG1, CASC3, INKA2, ZNF638, MAP3K5, DUT, CEP131, JMJD4, NOP53, MRPL22, GPR68, RAD9A, ETF1, ASMTL, THOC2, R3HDM2, SF3A2, CLDN9, COPZ2, AGAP1, TSHZ2, POLK, SLC25A11, ADCY7, ARSG, DAB2, SETD1B, SNAI3, RNPEPL1, TPM3, RPS14, R3HDM4, VHL, FOXN3, ZNF35, NDUFA5, ARRDC2, AXIN1, ABHD13, DDHD1, SLC61A1, DNM3, LDHA, CHMP6, TRIM39, EIF4E, CYB561D2, RAB28, ANGPT1, NELFB, CUEDC1, UBL3, RB1, CLPTM1, CNOT3, SLC45A3, MNT, TNFRSF21, LMF2, RPL10A, TMEM165, DCTN1, TMEM185A, PSMC4, MAP1S, ZNF136, WHR1, GCH1, AMMECR1L, PPP3CB, TKT, MIDN, FNBP1, CYB561D1, NR3C2, ERBB2, SLX4IP, MED25, EXOSC3, WASHC4, NR4A2, TM9SF3, COL9A2, VMA12, AFF1, MRPL44, EPN2, RMP64, ARHGAP9, EPSTI1, DNAL4, IFT25, MRPL42, CSNK1G2, ZNF211, ZSCAN16, HCLS1, PARP8, CHCHD3, FCGRT, GNL3L, SLC44A2, RPE, CYB5R1, FBXL15, POLDIP3, RGL2, HOXC6, PLEKHG3, INTS11, ZNF274, PIN1, CTDSP1, DEF8, STRN4, PIK3CG, CHORDC1, SSB, SMIM14, PNKP, PLEKHB1, SYMPK, CCDC86, RHBDF2, AP5M1, TMCC3, KHNYN, TMEM191B, DGKG, SLC35C1, ZNF224, VPS37B, MAPK8IP3, JUP, RAB37, CSNK1A1, MGAT1, KDM4B, ARAP3, GTF3C6, TNFSF12, TMEM222, SDHAF1, PANX2, DIAPH1, ACSF2, CTDSPL, NOXA1, TTC3, LMAN2L, CHP1, DCUN1D5, INTS15, GLRX3, AKR1C3, ATP6V0A2, WAS, MEF2A, CES2, C1D, E2F5, GNAI2, FANCL, ELP2, FCER1A, PIK3CD, PDF, HABP4, APOBEC3G, CHPF2, SEMA4D, RTL8C, BPIFA2, TBC1D13, CACNA2D2, PTOV1, MS4A2, TOP1MT, ZNF32, TNFAIP3, RNF166, RC3H2, SMARCC2, SDAD1, CHFR, ACADVL, PRDX6, GNB1, TMEM41A, TLCD3A, TSNAX, PDZD4, UBTD1, RADX, ZFYVE21, CARD14, KXD1, TRIOBP, SNRK, TAB1, CTDNEP1, SSU72, CDC50B, DAP, ACAD11, GDE1, TSC22D3, NFYC, IGF2BP3, DORIP1, RHOT2, MIB2, ASB13, WDR73, EIF3G, PIP5K1C, EIF4B, NRGN, TRAPPC2, DYRK2, PFDN5, MIGA2, MFNG, PITPNM1, PPP6C, IBA57, EIF4EBP2, YPEL3, PTDSS2, CRACDL, ETNK1, MAPRE3, PACS1, GSDMA, KPNA2, RPAP3, IMPA2, LRP3, LRPPRC, BRD3, PHB1, PLCXD1, CNN3, ZNF212, ENG, RAB7A, XKR8, PRAM1, ZNF581, ARHGEF35, TGFBI, SLC7A8, ZFAND2B, ATP6V0A1, RANGRF, CLIP2, ARHGAP21, VDAC2, AGO2, PLPPR2, RAC1, RAVER1, SQSTM1, PLCB2, FABP5, ALCAM, UBE2D1, NSD3, MKLN1, RARA, RHOQ, ABHD14B, MTCH1, RXRA, PPP2R5A, MAP7D1, PPP2R2D, PI4KB, TM2D2, RFK, ATG14, STK4, DYNC2H1, RHNO1, TIMM10, GALNT7, SGK1, SPATA2, YAF2, WBP2, NLRC5, CD300LB, ACER2, PRDM4, TAF9, CCAR1, PTPRA, TPRG1L, ANTKMT, PGK1, DYDC2, EPOR, CNIH4

Column: NIHMS1536930-supplement-3.xlsx-Table_S3-Unnamed_16
Caption: leukocyte gene expression profiles obtained from 226 male toddlers (119 ASD and 107 TD, **Table S1**)
Genes (905): ITIH5, ARHGAP25, KCTD21, CLASP2, MLEC, MS4A1, KDM4B, TCFL5, TNFAIP3, NDUFB3, PTP4A2, ILF3, EPN1, SNAI3, SHC1, HIGD1A, RPEL1, DTX3L, DNM3, TM9SF3, PHOSPHO1, PLEKHG3, SFSWAP, SELPLG, CABIN1, ZNF627, VDAC2, HIKESHI, MAPRE3, RIDA, RAB7A, CREM, CYB5R1, TSEN54, NDST1, NCLN, C2orf42, PAPSS2, SUPV3L1, PGP, SLC10A3, MTFR1L, BCL2A1, ATG101, ABHD13, CNST, ATP6V0C, CASC3, PPP1R15B, STRN3, ATG2A, ZNF337, ZSCAN16, OLA1, MAP1LC3B, IFT20, RRAGD, RAC1, THOC2, SEC14L1, NR3C2, SAP30L, EPN2, DFFA, RPS6KA4, GBP3, PANX2, CLPTM1, POTEM, SGSH, UBA3, MAP1LC3A, VEZF1, ELOVL1, TPM3, ZCCHC17, GGA3, MEAF6, MYO1F, RPL4, RIC8B, CCAR1, SMAP2, GDI1, RHOG, C9orf85, UBE4B, AP2S1, WDR45, ZNF687, RTL8C, RHOQ, RGL2, PTDSS2, CMTM4, MKRN1, XAB2, CALHM6, AKR1C3, POLR3B, SH3BP5L, LTAP1, TM2D2, BAG5, PIK3CG, NDRG3, RFNG, CTDSP1, MIDN, KDM6B, TRIM39, ZNF638, MTHFD2, PI4KB, CTNNBIP1, WBP2, CATSPER1, RABGAP1, RHBDF2, SMARCD2, CEP131, PPP6C, SLC36A4, PRNP, WASHC4, MORF4L2, NDUFA5, UQCR10, ARSG, DNAJC30, NBPF14, TLCD3A, RPS6KA1, KCNG1, IBA57, PEDS1-UBE2V1, LIMD2, PFDN5, SAR1B, FABP5, TOP1MT, ZNF766, ANTXR2, MCTS1, HIPK2, ETF1, HGD, ASB13, UBA52, ANGPT1, ELP2, TCEAL3, APEH, RO60, LGALS3BP, IFI16, ZNF562, DIAPH1, VKORC1, COPZ2, BRMS1, RIMS3, LAPTM5, GCH1, AP5M1, P4HB, HEXIM2, WAS, VPS28, ADCY7, MFNG, GNAI2, NLRC5, G2E3, SESN1, PAQR7, CGAS, PEMT, CHPF2, SH3BGRL2, CUEDC1, MGAT1, SLC61A1, MRPL22, PHF2, GAB3, ISG20L2, UXT, AVPI1, PID1, DEF8, RPE, CCNI, ZNF143, APPL2, SETDB1, FCER1A, MKLN1, LAT2, IGF2BP3, PGLS, STX7, CHD3, PRKCZ, TRIOBP, MAN2A2, PARP8, SLC9A4, PPIB, CES2, FEZ1, AIRIM, RNF26, EXOC3, RTL10, ZNF329, XRCC4, CNOT3, IQCB1, AMMECR1L, SLC27A1, PACS1, NSFL1C, VPS37B, DYNC2H1, ZFPM1, CYBRD1, SAMD1, HOXC6, TIMM10, PRAM1, ZFP91, SYTL3, PARP16, BCAS2, PIK3CD, TMUB1, INPP5A, KXD1, ABTB1, RHPN2, DCUN1D5, APOBEC3G, HCFC1R1, RC3H2, KLHDC3, KIFC2, ARRDC2, EPHA10, EIF4E, PRDX6, CSNK1A1, DNAJB2, IMPA2, TMEM185A, PIN1, ZFP14, ZNF579, RAF1, VENTX, PTGDS, CLN8, SKIL, PNPLA2, NFYC, SETD1A, SLC29A3, CYB561D2, AMY1B, ZBTB9, MED25, GPSM3, LAMP1, AP2M1, PEX14, ZNF20, ERBB2, KBTBD11, RCOR3, ETNK1, SDAD1, GTSF1, GPR68, SLC45A3, MS4A2, SELENOO, ACACB, ACO1, PSMB9, C14orf132, RAD9A, PPP2R5A, ERBIN, NDUFA12, ZNF491, ZSWIM8, RASSF5, PTBP3, FAM110A, TCIRG1, ANAPC13, DIS3L2, PLEKHO2, PITPNC1, TNFSF12, DORIP1, TMEM191B, LFNG, DDIT4, ULK1, SP2, EIF4B, CDK19, ZNF727, TAF10, GDE1, SMIM14, RHBDD2, NDE1, MRPS28, NR4A2, ATP6V0A2, SGTA, VHL, ATOSB, ZNF799, SQSTM1, SGK1, ACADS, ZER1, ZNF446, HAUS1, ATP5F1C, SLC25A11, PPP4R2, KDM1B, SH3BGRL3, PHKG2, IFI27, TMEM165, ATG14, MAP7D1, PLCL2, AFF1, NOXA1, NCR3, NRGN, CCND3, TMC6, PDK1, RAVER1, GSAP, EXTL3, RUVBL1, SWSAP1, GRK2, CYB561D1, GLRX3, DGKG, NSD3, E2F5, NFIC, MRPL42, MAP2K4, TRAPPC2, NCOR2, ZNF679, UQCRB, DELE1, FAM3A, SLC7A8, LPAR2, PFKL, CNIH4, PSME3, SLC39A4, DCTN1, CSTF1, RFX1, UBXN11, TANGO2, UBE2D1, GPR137, ARHGAP9, CIC, GABARAPL1, ST3GAL3, SYNE4, GMEB2, WHR1, BTG1, CTNS, DEDD, C1D, AGAP1, SH3GLB2, PFN2, SETD3, AKT1, MITD1, DPEP3, RHOF, OSBPL2, TOMM5, TRAPPC9, MRPL17, FEZ2, KPNA2, PRDM4, AAR2, SELENOM, NME6, ZBTB16, ZNF444, C19orf25, COL9A2, ABHD14A, NDRG2, ASB6, MIGA2, ARHGEF2, B3GNT2, SIRT2, FBRS, ACER2, LRFN3, SWI5, TMCC3, MGAT4A, RBSN, CBX7, LMAN2L, SMPD1, CIPC, CARD16, RAB40C, TSLIG1, PLEKHB1, TADA2A, MMGT1, PPP3CB, CYREN, SIGIRR, ZNF18, RASSF2, MOB3A, AGO1, RIF1, YES1, UBXN1, RCE1, ZFYVE21, XRN2, CCDC86, ZNF699, CD300LB, AP5S1, TMEM222, DLGAP4, FZD7, POLK, BLNK, BRICD5, XKR8, MAP3K5, RAB37, STK40, DLST, ALCAM, ARHGAP21, TKT, HCLS1, FOXI3, LMF2, GBA2, CDC50B, RANGRF, DUT, TGFBI, TMEM8B, ATG12, GNB1, RPL37A, ABHD14B, ATP6V0A1, RNF227, RPL10A, LZTR1, SCNN1B, ACSF2, TMEM141, WRAP73, EXD2, CTAGE6, NOP53, STK10, HOMER3, RDH11, JMJD4, EIF3G, PLCB2, IQGAP2, COCH, ZCCHC10, CHMP6, ANGEL2, ANKRD28, ACTN4, ZCCHC24, CNN3, COG2, DESI1, GSTM3, PLD3, BOD1, CACYBP, PPFIA1, RADX, ZC3H15, DMWD, FBXL15, FERMT3, ZFAND2B, NRCAM, ZYG11B, ZNF224, ZNF148, UBL3, PDF, KLHL17, SF3B6, RAB28, SLC48A1, ARAP3, GSK3B, ZNF260, BABAM2, TP53INP2, MAST3, ACAD11, MYO9B, LRP3, TRIM22, PINK1, FCGR1A, SSB, ZNF544, GPX4, YJU2B, ING1, KMT2B, MAP1S, HDC, ZNF274, PHB1, VMA12, DDHD1, ASF1B, RPAP3, COPS2, SMARCC2, NME2, TNFRSF21, PRKCSH, RANBP3, SNX20, DHPS, TAB1, NUDT22, ACADVL, RNPEPL1, AXIN1, TSNAX, PIGT, TTC3, KCTD2, GDI2, EGLN2, PCBP2, PPID, TEPSIN, RPS14, MTHFD1L, INTS15, ZBTB3, AHCTF1, DAB2, MEGF6, MEIOC, RPL8, EIF4EBP2, WDR73, REX1BD, ENO2, MEF2A, PSMA3, VPS41, COQ8B, R3HDM4, SF3A2, PGK1, CALM1, IL13RA1, FAXDC2, GCC1, MAPKAPK2, RARA, EEF1B2, FAM234A, RAB11FIP5, TBC1D13, P2RX5, TSC22D3, ABCC3, FANCL, CERK, NUDT16L1, FHL3, TBC1D10B, PTPRR, KAT8, CABP5, SSU72, GNPTAB, G6PD, GSTM1, CEPT1, CHFR, SETD1B, ABHD6, ANTKMT, EXOSC3, UBL4A, PPP1R3F, YTHDF1, EIF3K, YY1, SLC71A1, RFLNB, DYDC2, PLCXD1, JUP, POFUT2, TALDO1, FCGR2A, STAT4, BPIFA2, RHOT2, PPP2R2D, ASB16, CRYZL1, AGO2, GALNT7, PHF20, COQ7, LRRC26, PNPLA6, MORC3, ARMC7, PGGT1B, PDE5A, KAT7, TAF9, NRAS, MECP2, AMY1A, HSPE1, C3orf38, CRISP2, ZNF581, ARHGEF35, H3-3B, TMEM41A, ZBTB48, SYMPK, ZBTB4, TBL1X, RNFT1, NAA80, CLDN9, AP3S1, TOMM7, MLF2, SLC44A2, NSG1, ITGA4, CLIP2, YPEL3, SURF1, SSX2IP, PTOV1, GFI1B, UFM1, MOB2, RHOBTB2, RNF114, ENG, PAK2, RBM26, CBR3, OR4M1, SNX17, RMP64, MBD3, KBTBD2, FBRSL1, RB1, DAP, DRG2, DCXR, IST1, CRACDL, TMX4, CBX2, PKN2, ZNF136, TXNRD2, COQ8A, ITGA5, FCHO1, TUBGCP3, MGRN1, INTS11, COLQ, RNF166, ABCG1, BRK1, ZFYVE27, TMEM203, ZFYVE19, YAF2, CHCHD3, PIP5K1C, SDHAF1, BORCS6, CARD14, ICAM3, CSNK1G2, PRP4K, PARP11, FXR2, ZNF526, DNTTIP2, MRPL44, ATRIP, P4HTM, PSMC4, JUND, SAP130, DRC2, ACD, RXRA, TPRG1L, NBN, CTDNEP1, PIK3R1, FAM177A1, ZNF32, ZBTB43, TMEM184B, CRY2, COMMD7, PDE12, DAPK2, SUMO1, CHP1, EIF3D, ABHD4, ORMDL2, LMTK3, EIF3L, CDKN2B, CD1E, ARHGDIA, MNT, FNBP1, SLC24A3, SLC15A2, MSH3, NICOL1, MYOM1, UQCR11, PRR7, DDX3Y, R3HDM2, PRMT2IP, STK4, UBTD1, PILRB, BCL9, FOXN3, LDHA, CCDC97, WDR82, PTPRA, STRN4, ZNF524, PARL, PNKP, ASMTL, DYM, ZIK1, FCGRT, RFK, OXER1, NAGLU, MYBL1, AK3, CPNE1, INKA2, CITED4, CACNA2D2, RAB11FIP4, GATAD2B, LACTB, CHORDC1, SH2B1, UBC, ZNF212, BSDC1, MTCH1, GSDMA, IFT25, PDZD4, EPSTI1, EIF4EBP3, ZNF7, EPOR, USP6NL, POLR1E, WIPI2, RHNO1, ARF6, TMPO, PLPPR2, ZNF282, ZNF845, SPATA2, POTEE, CD3E, DCUN1D4, THAP6, CERS2, CTPS2, SPRED1, ITPK1, GTF3C6, PSMB4, KLHL21, DDX28, ZNF35, PEX19, PPM1H, PRIM2, KCTD13, NUDT2, SLC45A4, NELFB, NINJ1, MIB2, VWF, SAFB2, NUAK2, PTTG1IP, KMT5B, IRAK1, TLE3, FBP1, BRD3, ANXA11, ZNF792, HNRNPA3, PLBD2, NLRP12, ARMH3, TSHZ2, RPGRIP1, DYRK2, CAMK2N1, RAB11FIP1, CNNM3, TRAPPC14, EVA1C, SNRK, PLSCR1, SLC35C1, BANP, SYS1, TERF2IP, MAPK8IP3, ZNF580, POLDIP3, CCDC82, KHNYN, DPEP2, IRF3, HNRNPCL3, PLA2G15, RAB5B, SNRNP70, PITPNM1, U2AF1L4, GNL3L, HABP4, VAMP2

Column: NIHMS1536930-supplement-3.xlsx-Table_S6-Enrichment_analysis_of_DE-ASD_netowrks_for_transcription_factor_targets_based_on_ENCODE_and_Chea2016_resources_through_EnrichR_portal
Caption: leukocyte gene expression profiles obtained from 226 male toddlers (119 ASD and 107 TD, **Table S1**)
Genes (94): ATF3, ZC3H11A, SMC3, NRF1, KAT2A, ZNF143, ATF1, STAG1, BCL3, KDM6A, CUX1, NR2C2, RFX5, MYB, HCFC1, KDM5A, TBP, CHD1, JUNB, EGR1, ZMIZ1, TCF3, ELF1, TAF1, EP300, CHD2, DACH1, STAT1, BHLHE40, CEBPD, SIN3A, JUND, TFAP2C, MYC, FOS, THAP1, SRF, RUNX3, FOXP2, HNF4A, VDR, PBX3, SREBF1, CLOCK, ZBTB7A, KDM2B, MAZ, GTF2F1, RCOR1, SPI1, POU2F2, RELA, FOXP1, SP1, ELK1, FOXP3, MAF, SP2, XRN2, SIX5, MAX, NR1H3, PAX5, MXI1, SUPT20H, MAFK, TCF21, RUNX1, WRNIP1, CREB1, TBL1XR1, PML, KLF6, ARID3A, ELK4, GABPA, SP4, ATF2, ESRRA, ELK3, HDAC8, E2F4, BRCA1, ETS1, TAL1, USF1, CHD7, FLI1, ZKSCAN1, IRF1, YY1, UBTF, E2F1, JUN
